Paper: PMC2710406
Source: Rummagene, which extracts columns of genes from supplementary tables. Genes are given as human symbols even where the study used another organism, and not in the table's order.

Column: v1.xml-Table_1-Gene
Genes (32): CXCL13, CCL18, CKLF, PPBP, CXCL1, CCL8, PF4, CXCL2, MMP9, CCL23, CXCL12, CXCL3, CCL4, CXCR4, CCL5, ACKR1, CXCL6, CXCR5, CCRL2, CXCL5, CCL28, XCL1, CCL11, CCL19, CXCL8, CCR1, CCL14, CCL3, CXCL14, CCR2, CCR10, CCR7
